Paper: PMC3566973
Gene lists read by software from the paper's tables and supplementary files (Rummagene). Names were converted to human gene symbols, whatever the organism studied; row order is not kept.

Column: 1750-1172-8-7-S6.xls-Sheet1-Supplementary_Table_5
Caption: transcript levels. mRNAs that showed positive correlation > 0.7 are listed in Additional file **6**  Additional file 6: Table S5Differentially expressed mRNA in osteosarcoma positively correlated to 14q32 encoded miR-382  Click here for file
Genes (197): A4GALT ABI3BP ABLIM1 ACACB ACKR1 ACTG2 ACTN4 ADCY2 ADCY4 ADGRF5 AHI1 AHR AKR1C3 ANGPTL2 ANKRD30B ANO1 APCDD1L APLNR ARHGAP22 ARHGEF3 ARID5B ARK2C C1S C8A CACNA1H CAMK2N1 CARD10 CASQ2 CAV1 CCDC149 CD34 CD79B CDAN1 CDC50B CFB CLDN14 CLDN5 CLEC14A CLEC1A CLEC3B CNN1 COBLL1 COL15A1 COL18A1 COL8A1 COMP COX19 CPLX1 CPT1C CPXM1 CRIP2 CXCL12 DCLRE1C DEFB109B DLC1 DLG4 DLL1 DNAH6 EIF2AK4 EPHA4 ESAM ETS2 EVI5 FAM124B FBLN2 FEZ1 FGD5 FGF9 FMO3 FOXD4 FOXD4L1 FOXO1 GABRB1 GARRE1 GAS6 GIMAP5 GJA4 GJC2 GRK5 HAUS2 HOXA6 ICA1 ICA1L IFNB1 IGFBP5 IGFBP7 IGFL3 IL1RAPL1 ITPR3 JAG1 KCNJ8 KCNMB1 KIT KLF2 KLHL3 KRTAP21-2 LDB2 LIMS2 LRRC32 LRRC4C MALL MECOM MEOX1 MFAP5 MRGPRF MYH11 MYOM1 MYOZ3 NCALD NET1 NFIB NISCH NLGN2 NOL10 NOSTRIN NOX4 NR2F2 NUAK1 NUBPL OR10T2 OTX1 PALM PCDHB9 PDCD4 PDLIM3 PDSS2 PDZRN4 PECAM1 PEG3 PGM5 PHLDB1 PIK3C2B PLA2G2D PLPPR4 PNPLA7 PODN PPA2 PPP1R13B PPP1R14A PPP2R2B PPP2R3A PRICKLE1 PRICKLE2 PROM1 PRSS23 PTPRB PTPRK RAB3IP RAMP3 RAPGEF3 RARRES2 RASIP1 RASL12 RAX2 RDH5 RGMA RGS11 RGS16 RHOJ RPH3A S100A16 SALL3 SELP SEMA6A SETBP1 SGIP1 SH3BGRL2 SHANK3 SLC4A5 SLCO2A1 SMOC2 SOX17 SOX18 SPARCL1 SPON1 STMN2 SULF1 SYT11 TAGLN TEK TESC TFIP11 TGFBR3 THBS4 THY1 TIE1 TLE2 TM4SF1 TNFRSF25 TRIM51 TSHZ2 TTN VCL ZNF160 ZNF223 ZNF385D ZNF521

Column: 1750-1172-8-7-S7.xls-Sheet1-Supplementary_Table_6
Caption: correlation coefficients between miR-382 and mRNA transcript levels. mRNAs that showed positive correlation > 0.**7**  Additional file 7: Table S6Differentially expressed mRNA in osteosarcoma negativelly correlated to 14q32 encoded miR-382  Click here for file
Genes (84): AARS2 ALDOA ATP1B1 B4GALNT1 BYSL CALU CCDC86 CD163L1 CDCA5 CDK4 CDK5 CERS2 CIAO2A CKS2 CLDN12 CMTM6 COMMD9 COQ2 DCXR EBP ECI1 EPDR1 EXOSC4 FEN1 G3BP2 GATB GGH GPC4 H1-2 H2BC12 H2BC21 HIRIP3 HMGN2 HNRNPC IARS1 KDELR2 METTL1 MRC2 MRPL13 MRPL16 MRPL40 MRPS18C MRPS33 NDUFA1 NEU1 NOMO1 NOP58 P4HA1 P4HA2 PCNA PCOLCE2 PFN2 PIGP PIP4K2C POLQ POLR2J3 PPIH PRDX4 PRICKLE4 PRKCA PSMA3 PSMD14 PTRH2 RAD51AP1 RPN2 RUMY4 RUNX2 SDC2 SDC4 SDHB SNRPC SPDL1 SPR STRAP STX8 TFRC TK1 TRIB3 TWIST1 TYMS UBE2C UBE2T UBL5 UQCRQ
